Paper: PMC12517536
Source: Rummagene, which extracts columns of genes from supplementary tables. Genes are given as human symbols even where the study used another organism, and not in the table's order.

Column: pone.0334104.s026.xlsx-S4-S4_Table_The_glucocorticoid_signaling-related_genes_showing_differential_expression_between_paracarcinoma_and_KIRC_tissues
Genes (111): ABCA1, ACADM, ACAT1, ACKR3, ADA, ALDH5A1, ALDH6A1, ANGPTL4, ANXA1, APOBEC3G, AQP1, ASAP2, ASS1, ATP1A1, ATP9A, BIRC3, BIRC5, BLNK, CAT, CBR1, CCL20, CD99, CDKN1C, CDKN2A, CDKN2B, CDKN2C, CEBPB, CPEB4, CSTA, CYP17A1, CYP1B1, DDIT4, DDX39B, DNER, EDN1, EGR1, EPB41L4B, ETNK2, FABP5, FAM107A, FECH, FHL1, G0S2, GABARAPL1, GAPDH, GGH, GLIPR1, GNAI1, GOT2, GPM6B, GPR183, HADH, HMGCS2, HSD11B2, IDH2, ITGAM, KCNQ1, LAPTM4B, LAT2, LDHA, LDHB, LTF, LY86, LY96, LYZ, MEF2C, MEST, MNDA, MT-ND3, MYH10, NFKB2, NNT, NUSAP1, OXCT1, PCCA, PCCB, PCK1, PCK2, PDLIM1, PFKM, PHYH, PLK2, POU5F1, PRDX4, PRPS2, PSMB8, PSMB9, PTPRC, PTTG1, PXDN, RGCC, RRM2, S100A8, SCCPDH, SCNN1A, SEL1L3, SERPINB9, SERPINE1, SHMT2, SLC19A2, SLC5A3, SORD, SPARC, SPINK13, SPRY1, TBC1D4, TGFBR3, TNFAIP3, TOP2A, TYMS, UBE2L6

Column: pone.0334104.s029.xlsx-S7-S7_Table_The_differentially-expressed_genes_between_C1_and_C2_cases
Genes (150): ACAT1, ALDH1L1, ALDH6A1, ALDOB, ALOX5, APOBEC3C, APOC1, APOL1, ARL4C, ATP6V0A4, BASP1, BIRC3, C19orf33, C1QB, C1QL1, C1QTNF1, C1R, C1S, C1orf210, C3, C5orf46, CA4, CA9, CALHM6, CCL20, CCL5, CD2, CD3D, CD3E, CD70, CDH16, CFH, COL1A1, CP, CTHRC1, CXCL13, CXCL5, CXCL9, CYP4A11, CYP4A22, EFEMP1, EFNA5, FABP4, FABP6, FABP7, FBP1, FCGR3A, FGA, FGB, FKBP10, FMOD, G6PC1, GBA3, GPAT3, GPR15LG, GZMK, HAO2, HMGCS2, HSD11B2, IGFBP1, IGLL5, IL1R2, IL20RB, JAK3, JCHAIN, KRT19, LBP, LDHD, LGI4, LIN7A, LOC102723407, LOX, LRG1, LUM, MAP7, MIOX, MMP7, MMP9, MT1E, MT1F, MT1X, MT2A, MXRA8, MYEOV, MYL3, NEFL, NNMT, NPR3, NPTX2, OGDHL, OXCT1, PAH, PANK1, PCK1, PGF, PKLR, PLG, PLTP, PRAME, PRIMA1, PTGER3, PTGS1, PTHLH, PVALB, RAB42, RAP1GAP, REG1A, REN, RGS1, RHCG, RNASET2, RPS4Y1, SAA1, SCGN, SERPINE1, SERPINF1, SFRP2, SLAMF8, SLC10A2, SLC13A1, SLC16A9, SLC22A11, SLC22A12, SLC22A6, SLC27A2, SLC34A2, SLC47A1, SLC5A1, SLC5A8, SLC6A19, SLC7A5, SLPI, SMIM24, SMIM3, SPINK13, SPON1, STEAP3, STUM, TGFBI, THBS2, TIMP1, TMEM130, TMEM171, TMEM174, TMEM213, TMEM45A, TMEM72, TUBA3D, VCAN, WDR72

Column: pone.0334104.s031.xlsx-S9-S9_Table_The_coefficients_of_the_features_in_the_LASSO_regression_model
Genes (20): ACADM, ALDH6A1, ANGPTL4, AQP1, ATP1A1, ATP9A, BIRC5, CDKN2B, CDKN2C, CEBPB, ETNK2, G0S2, HMGCS2, LTF, NFKB2, PDLIM1, PTTG1, PXDN, TGFBR3, TOP2A

Column: pone.0334104.s039.xlsx-S17-Unnamed_1
Genes (15): BTLA, CD160, CD244, CTLA4, GZMA, HAVCR2, IFNA1, IFNB1, IFNG, IL2, LAG3, PDCD1, PRF1, TIGIT, TNF

Column: pone.0334104.s043.xlsx-S21-Unnamed_1
Genes (248): ABCD1, ACAD11, ACADM, ACADSB, ACAT1, ACBD7, ACHE, ACOX2, ACOXL, ACSL3, ADGRV1, ADH6, ADIPOQ, ADRB2, AGRN, AKAP12, ALAD, ALDH3B2, ALOX15, ALOX5AP, AMBN, ANGPTL4, ANLN, ARPC5L, ARRB1, ATP8B3, B3GALNT1, B4GALT1, BARX2, BCAR3, BDNF, C1QTNF6, CA4, CBLC, CCL20, CD109, CD1E, CD36, CD72, CD79A, CDC45, CDKN3, CENPF, CENPK, CFTR, CGAS, CIDEC, CITED2, CLEC3B, CLEC5A, CLIC6, CLU, CPNE8, CPS1, CPT1B, CRABP1, CSPG5, CST2, CX3CR1, CXCL11, CXCL13, CXCL3, CYP17A1, CYP24A1, CYP4F3, DDIT4, DGKZ, DKK1, DPEP1, ECHS1, EHD4, EIF6, ELOVL2, ENO1, ESM1, EXT1, F2, FABP1, FADS2, FETUB, FGF2, FGF23, FLNC, FLOT1, FREM2, FSCN1, FSTL3, GAD2, GAPDH, GJB3, GOT1, GPC1, GPER1, GPI, GSR, HACD1, HADH, HAO2, HAVCR1, HIBCH, HK3, HMCN2, HMMR, HOXA7, HPGD, HSD17B3, HSP90AA1, HSPA2, HSPA5, HTR1F, ICOS, ID1, IDO1, IER3, IFNA4, IFNB1, IFNE, IGF2BP1, IGFBP1, IGFBP3, IL11, IL12A, IL1RAP, IL36R, IL3RA, IL4I1, IL6, IMPDH1, INHA, INSL4, IRS2, ISG20, ITGA2, ITPKA, JAK2, KCNQ3, KLK11, KRT6A, KRT8, LAMA3, LAMB3, LDHA, LGR4, LHX9, LIFR, LOXL2, LRRC8A, LTB4R, LTBR, MAP3K5, MAPK4, MET, MMP17, MS4A1, MT2A, MTMR10, NEK9, NFKB2, NGFR, NOS1, NOS2, NOX1, NPAS2, NR1D1, NT5E, NTAN1, NUDT6, NUP62CL, OLFML2B, OLR1, PAFAH2, PAK1, PC, PCSK9, PFKFB4, PFKM, PFKP, PHLDB2, PI3, PIM2, PKP2, PLAU, PLEKHA6, PLK1, PLOD2, POGLUT2, PPARD, PRSS1, PRSS3, PTGER2, PTK2, PTPRH, PYCR1, PYGB, RBCK1, RECQL4, RGS20, RPS8, RRM2, S100A16, S100B, S100P, SACK1A, SATB2, SBDS, SCD5, SDHB, SEC61G, SEH1L, SEMA3A, SEMA4B, SERPINA1, SERPINE1, SHC3, SHOX2, SLC16A3, SLC1A5, SLC27A1, SLC2A1, SLC34A2, SLCO1B3, SMAD9, SNX30, SOD1, SPN, SPOCK1, SPP1, STK32A, TCN1, TGFBI, TIMP1, TLL1, TMEM259, TNFRSF11A, TNFRSF13C, TNS4, TPSB2, TRIM25, TRMT1, UBE2S, VGLL3, VIPR1, VTN, WFDC2, WNT16, XCL2, XPNPEP1, ZNF322
